Paper: PMC11917159
Source: Rummagene, which extracts columns of genes from supplementary tables. Genes are given as human symbols even where the study used another organism, and not in the table's order.

Column: 40001_2025_2445_MOESM3_ESM.docx-0-Protein_name
Genes (9): IL23R IL5 CSF2 CANT1 AHR FAS GCG GHRL CLSTN2

Column: 40001_2025_2445_MOESM3_ESM.docx-1-Protein_name
Genes (18): CANT1 CCL20 AHR IL10 CSF2 FOXO1 PPP1R2 ACVRL1 ITGB1BP2 FLI1 FAS IL1A CLSTN2 GDNF TNF CA13 IL5 IL23R
